Paper: PMC10621992
Source: Rummagene, which extracts columns of genes from supplementary tables. Genes are given as human symbols even where the study used another organism, and not in the table's order.

Column: ppat.1011742.s007.xlsx-proteins-Gene
Caption: and mass spectrometry methods. Notably, IRF3 was among the convincing interactors (Fig 5A and **S1 Table**)  List of BLK interacting proteins identified by mass spectrometric analysis.(XLSX)  Click here for additional data file
Genes (608): ACLY LMNB1 OXSR1 TRAIP GPS1 ABI1 SEPTIN11 PRORP SRC DNPEP GNB1L COPB1 ZC3H15 SARS2 DMAP1 GORASP2 CASP14 HOXD3 RPL6 IFT46 EIF4A1 LRRFIP2 CCDC85C CDC73 RO60 NAP1L4 ASB3 ATAT1 ATP6V1B2 GFAP SNW1 NSMCE4A HARS1 NISCH LPCAT1 VRK2 PRIM2 RARS2 SRP54 DYNC1LI2 PPM1H NT5C2 KIF22 EIF4G1 BBS1 CAPZA2 YARS1 DDX41 QRSL1 EIF2B3 ALDH2 ALDH6A1 TUBA1A PRUNE1 XRCC4 UGDH SERBP1 TEDC1 DHCR24 RABGEF1 ETF1 DIS3 GCN1 MCM5 EDC3 HSPA8 TUBB4B WDR37 C14orf39 PDHX ABCB5 CCDC47 TSLIG3A CHEK1 DBNL FOXRED1 PSMC5 ACTG1 NUF2 TSTD2 CEP43 RING1 PTPN23 ATP6V1H AMOT TUBA8 SQSTM1 PRKRA ADSL STAMBPL1 CYP51A1 AP2M1 TADA2B RCC2 RBBP4 SDE2 NPM1 FOXF2 P3R3URF-PIK3R3 CBR1 TLL2 TRIM4 LYN DPYSL5 GSK3A ASPM PPAT KATNA1 UBXN6 SFXN1 AP5M1 RMDN3 PPP2R2A HNRNPH1 CLUL1 PRIM1 QARS1 PEPD TUBB8 SAMM50 HSPA1B TRIP6 IRF3 HOXA10 MCRS1 EEF2 ATAD3A DYNC1LI1 ZNG1E SMARCD3 DCTN4 CCT2 DDX6 DDX39B GNL3 TUBB SARS1 HSPA14 KTN1 SENP2 FAF2 DHX15 CARM1 ADCK1 DCAF11 FKBP8 OSBPL2 FYN PRRC2A PDLIM7 ANXA11 DAPK3 MAGED1 TUBG1 RPS6KB2 IKBKG RPS6 STK38 HS1BP3 PSMD4 STK3 GRSF1 TRAF6 PTBP3 ANXA2 ACTA1 NONO PCBP2 AGK DYNC2I2 CALML5 SLC25A4 RTCB PDCD7 CCZ1 GRB10 SDHA ILK HSPD1 LRRC59 SMPDL3B HNRNPU HMGCS1 FBXW11 PMPCA IMPDH1 BLK PSMD5 NSUN5 SMAD5 CAP1 ZNF703 RB1CC1 CDC20 GK DARS1 TSPYL1 TFDP1 TUBB4A ATIC CRLF3 STAU2 IFIT5 DCP2 GLMN ANKHD1 PHIP DLD TRIM68 CYP27C1 DDX5 RACK1 RUVBL2 KPNA3 RTKN LDHB DDX49 CDC42EP1 HNRNPA1 LUC7L3 ACSF3 G3BP2 CPNE3 EEF1G WDR13 IFT56 NEU3 DALRD3 RPL5 AASS SHB RARS1 CDK1 NSUN6 RPL3 ABLIM1 DDX28 PPP3CA TNIP2 PRPS1 CCT7 MYH9 PPM1F CASP8 TUBA4A TULP3 ARHGEF17 MCCC2 SMARCE1 GABPA MLF2 CCNB2 PKMYT1 SNAP47 NAP1L1 SLC30A9 CORO1C DCD CCNB1 DDX47 PDIA3 MAVS GATB IRS4 DDX19A CNOT6 TOM1L1 PRPF31 PCNA PRSS3 SLC25A10 CNDP2 SKA3 RANGAP1 CBR3 BAG4 TMEM102 SEC23B PRKAR2B SNX21 CDK18 IGF2BP1 FLAD1 RAD23A NCLN SPTLC2 HAUS8 EIF2S3 TUBB3 SAAL1 SPRTN TRIM27 TUBA1C ATG5 NUP50 U2AF2 PRPF4 SLC25A13 GTPBP6 ENTR1 HECA USP10 CCT8 TUBAL3 GHDC PKM PAICS GSR PACSIN3 PPP2R1B DUSP19 ESS2 NFIC MARS2 SPTLC1 TNKS BTBD1 ASNS BYSL PRKAR2A SFXN3 AIFM1 GART RRP9 VPS4A GMCL1 EEF1A2 LAP3 KRT18 TRIM5 SYAP1 CAPZA1 TPM1 WSCD2 CLTC NUP54 HDAC2 MELK LSM14B ITPRIPL1 MAPK9 LDHA PPP5C SPAST ANAPC7 UBC MAP4 CDC37 YY1 PRPS2 TTI2 NT5DC2 EARS2 KCTD20 PLRG1 UMPS MTPAP BCCIP RPS3 LENG9 CCT3 GSTP1 MST1 SHROOM3 BSG YJU2B GXYLT1 MATR3 DDX17 S100A9 AKT1 HNRNPH2 VPS4B ECT2 CCT5 C9orf72 TOM1 USP30 NANOS1 G6PD ZNF622 THOC6 BBS4 TRAF2 TSEN2 KHDRBS1 EEF1B2 MGAT2 PDIA6 FKBP4 VIPAS39 HSPH1 CTU2 FAR2 YBX3 HYCC1 TAF7 HSPA6 FAM53C RBM45 SESN2 KPNA4 RPL4 NEK3 UBA1 AKT2 ALDH1A2 AAAS TUBB6 FPGS LRRC14 HSPA9 DDX20 CBX6 LSM14A PCCB ARL13B RNF25 ATP5F1A CEP55 PTBP1 FSCN1 PSMC1 GRWD1 TOLLIP DDX39A TUBA1B DEPDC1B RPS2 CBS GSTM3 STK38L TCP1 SHC1 ZNHIT2 CPSF7 YME1L1 VIM TENT2 CLPB LYZ KAT8 TP53 TMPO TYMS RBFOX2 ARCN1 TRMT6 TUFM EPRS1 RSPRY1 PHGDH BAIAP2L1 SMAD3 P4HB DDX19B NAMPT HNRNPK VEZF1 EED CDK5RAP1 PSMD3 CCT4 CAD AAMP TRIM65 WARS1 PMPCB MPP1 EIF4G2 RNASEH2A PSMC4 RAD23B CSDE1 METTL14 RASSF8 SFPQ LTA4H RBBP7 ZNF219 EIF5 ABRAXAS2 RPRD1A GDI2 CNOT11 NMD3 RNMT DCTN2 ARC IFT57 ATP5F1B MARCHF7 ACTN4 FARSA CPT2 SNX4 CSK ALDH7A1 NXN FASN SNTB2 TXNRD1 MIPOL1 SCRN1 DDX3X ALDH3A2 MYH14 STK26 CD2BP2 SNX8 MAP7D2 HSP90AA1 STK25 KPNA2 SF3A3 GAPDH TARDBP VPS72 TBCE ITFG2 TELO2 KPNB1 TCP11L1 CAMK2G PRAME PCBP1 ALDH1B1 RAP1GDS1 CCT6A MAT2A YES1 PEX14 TFG ELP3 STK4 HADHB LPCAT4 CSNK1E DUS2 MCM3 IP6K1 PTBP2 DLST SHMT2 RUVBL1 OR10A6 CHST7 IMPDH2 WTAP DKC1 SH3GLB2 FKBP5 INTS12 ZNF268 LBR CDC25C HSP90AB1 USP27X PFKFB3 COQ8A UTP15 SNX17 XPO5 COQ8B SCRIB TRIT1 IP6K2 GAK DXO PSMD2 SNTA1 PRPF19 SEPHS2 VRK1 ISYNA1 TRIM11 FAR1 GPKOW ACSBG2 GTF2E1 DNAJC7 CDK5 VPS37C POLE2 ROS1 SMARCD1 BAIAP2 JUP NOB1 IARS1 GATA6 XIAP CAAP1 TBL1XR1 PDP1 ZNF207 TUBB2B RAB11FIP1 UBA5 PSMD12 GOPC FTO DPH2 STAU1 TUBB2A CCDC97 SMU1 ARHGAP1
